Paper: PMC12081433
Gene lists read by software from the paper's tables and supplementary files (Rummagene). Names were converted to human gene symbols, whatever the organism studied; row order is not kept.

Column: fcell-13-1538377.nxml-TABLE_1-Gene
Genes (11): CRYAA CRYAB HSPB1 HSPB2 HSPB3 HSPB6 HSPB7 HSPB8 HSPB9 IFT25 ODF1
